Paper: PMC10265985 (part 19 of 28)
Gene lists read by software from the paper's tables and supplementary files (Rummagene). Names were converted to human gene symbols, whatever the organism studied; row order is not kept.

Column: pnas.2300052120.sd07.xlsx-Microglia-GeneId
Caption: Dataset S07 (XLSX)  Click here for additional data file
Genes (1274): ARHGAP20, PKD2, PRMT2, ADGRG1, NAIP, ASTN1, ZSWIM6, RAB11A, KLHL18, NFAT5, UBE2F, GRK2, PBRM1, TENT4B, LGMN, APBA1, MRC2, EIF3H, RORA, SPATS2L, SAMD4A, PRKD2, STIM1, DYRK1A, RABGEF1, CALM1, PTPRG, MIF, GPHRB, OTULIN, DENND6A, WIPF3, PACS2, KAT6A, DIPK1A, TMTC2, MTREX, FIP1L1, SUGT1, IREB2, RAB3IP, P3H2, CCT6A, MMP24OS, SRGAP2, DEPTOR, SLC39A12, RPL13, CEBPG, GLS, ARAP1, P2RX4, UBB, FAR2, PRAM1, MAML2, ZNF33A, SMAD6, WLS, BLOC1S6, HSPA9, OSTF1, CNTRL, FAM177B, IBTK, MLLT10, HSP90AA1, LAP3, IRAG2, EEPD1, IRAK3, NUDT9, PTGDS, KAT6B, CFAP74, PCNX2, APP, SORBS1, TMCC3, RNF4, PRRG4, SMG6, HECA, TLN2, SLC43A2, APBB1IP, FXR1, STX6, PPP3CC, RPS15, WDFY3, TMEM176A, ADK, WAC, RPS6KA5, ITGAM, FKBP4, SAMHD1, PRKN, EIF2S2, HCLS1, TMCC1, TUBA1B, TOGARAM1, MAFG, PFN1, GCC2, HPRT1, ARHGAP6, ANKHD1, RPL28, PPP1R10, CHST11, CLDN11, HSPA4L, CX3CR1, BCL6, PER3, NABP1, TTC28, FAM204A, CHORDC1, GGT7, SWAP70, DNAJB1, GRID2, ATP5MG, FNBP4, RPL38, MINDY2, HTRA1, TSEN15, PTGS1, BHLHE41, FCGRT, ZFP14, DCAF7, TANC1, TTC13, RNF130, FAM107B, DISC1, NR3C2, NECTIN3, ADAM28, SDCBP, RSL24D1, CTBP2, DNAJB2, ATP6V1B2, MTHFS, GKAP1, ENSA, BAZ1A, SEC23IP, SETD5, DIS3L2, ERBIN, CCDC50, PALD1, MAML3, HSPA1B, TANK, HECTD2, SARAF, YBX1, LONP2, PPP6R2, LYST, GPBP1, SEM1, PWWP3A, TNFRSF21, RBMS1, TRAF6, RPL21, MTUS1, PREX1, SFPQ, EEFSEC, RASGEF1C, ANKDD1B, ABL1, AIG1, CTTNBP2NL, ADAM10, STK38L, EMID1, WWOX, COP1, SBNO2, LCP2, KDM5A, PRKCQ, BAG3, NEK11, NSL1, DOCK2, ZNF780B, SUSD3, PPP1R15A, MCU, IFRD1, FAU, GLUL, PILRA, SIRT6, IRF2, RNPC3, VSIR, STIP1, PARVG, ZNF708, CD2AP, BIN1, DPYSL2, DOP1A, CSF1R, DNM3, SERF2, NIN, CERK, HERC4, ANKAR, PNPLA6, ERICH1, PEA15, EIF4A1, GLDN, RIN3, STK32B, P2RY6, UBA52, HLA-DMB, TSC22D2, JAK3, PAK1, PDGFB, SLC25A53, SEPTIN11, CRYAB, PMVK, ZNF846, TMC4, CACNA1A, TMEM178B, IRF2BP2, EML1, SMURF2, HS3ST4, GABARAP, JUN, RAP1GAP2, DLG1, RELCH, KCNMA1, DOP1B, KIAA0319L, ATP8B1, RPS20, MGMT, REPS1, COMMD10, C3orf70, UBASH3B, CARMIL1, PCNX1, ZFP36L2, PAQR8, SPIDR, MYO1F, ATRN, SPINDOC, RRBP1, ABHD12, TICAM2, TMPRSS9, SSH1, RAD51B, NIPBL, PARP8, INPP5D, GNG7, IFNGR1, TYW1, PFKFB3, RPS27, PLD1, MS4A6A, ANXA4, EXOC2, TGFA, TSHZ1, DISP1, DNAJA1, FTL, MORF4L2, ARHGAP5, RPL35A, RGS10, TRAF3IP3, CRLF3, ARHGAP32, RNF185, SET, MKNK2, MOB4, EEF1G, COPA, CSF2RA, ATP13A3, PTPRE, SLTM, MXD4, IL6R, MIB1, C17orf67, HSD17B12, XXYLT1, ERMAP, TBC1D22A, MAP3K5, UBAC2, TYW3, TFEC, C1orf162, BLTP1, FCGR2A, RPS9, NETO2, ATXN10, NCK2, LAT2, PAG1, MED12L, TTC17, ALOX5, TBCD, SLIT2, SYTL3, G3BP1, CA8, BMI1, HSPD1, XPA, FMR1, CAST, GPR75-ASB3, ARMH4, PHYKPL, SLC11A1, UBQLN1, RCBTB2, ANAPC16, GAL3ST4, MAP4K4, SPOPL, MSI2, TIMM23B, GLIS3, TET3, CHLSN, COA1, SRSF7, TMED8, STK10, BCAT1, CDC42SE1, MGAT1, CTSB, TRAF3, NAA16, TXNIP, DDX21, EXT1, MBOAT7, CARD11, ARHGAP24, GGNBP2, PMS1, SPTLC3, KBTBD12, SNX3, SETBP1, KLF3, RANBP9, RSRC2, CSGALNACT1, CCT2, DOCK4, VPS35L, RPL8, RBMS3, PPP4R3A, SSBP2, FGGY, PDE9A, INTS6, GMDS, P4HA1, MARCHF6, SMIM35, PPM1L, RPS5, RESF1, NSRP1, EIF2B3, TUT7, RPS19, PARN, ITFG1, LIMD1, CMTM7, CTSZ, DNAJC7, RABGAP1L, CCNL1, WNT5B, SIGLEC10, RPS8, ANO10, SCAF4, ICAM1, ADA2, RNF213, RPL10, EFCAB13, SUMO2, SGK1, DNAJB6, AEBP2, JMJD6, PIP5K1B, SKI, GIPC2, SRGAP2B, MEF2C, KCNIP1, CCNY, NRP1, TENT5A, HSPE1, TRAPPC10, KHDRBS3, RREB1, RPL26, DAP, NEDD4L, BRWD3, TAOK3, DDX3Y, EEF1A1, GATM, TOR1AIP2, ZFAND2A, ARMH3, KCNQ1, CSNK1E, PRKAG2, CYTH4, YTHDC1, SCARB1, GNB4, FRMD4A, STAT3, GFM2, CCDC144A, MAT2A, MTURN, KTN1, SRGAP2C, ATP2C1, TENT4A, B3GLCT, NUP42, ATG5, MED4, NIBAN1, CAPZB, LRRK1, LRPPRC, EVL, HNRNPA2B1, PTPRJ, TNFSF14, LONRF3, DHDH, GSTM2, NAMPT, DENND3, RALY, KIF26B, HGSNAT, GIMAP8, RPS18, ELOVL5, MORC4, CALCOCO2, ARID3A, MAMDC2, MCCC1, TBC1D9, ZC3HAV1, VPS36, PLTP, KIF2A, IL18, ZEB2, TMEM243, DEK, RPL31, RAB5C, IDH1, CNOT2, RNF6, TOP1, ATP5F1B, STON2, ATP5F1E, SAMTOR, RPS24, ZDHHC14, AUTS2, CSF3R, RPL19, HSPA6, TNFRSF1B, HSPA8, CDH23, IGSF21, SLC25A13, RGS19, PARP4, EIF1, NSD1, SLC5A3, PAPOLA, CMYA5, MTCL2, DHRSX, BCAR3, CCDC194, CLIC2, ADCY7, CCDC117, ATP6V0A1, METTL21A, ELK3, USPL1, EI24, PLVAP, ALPK3, PRNP, SUSD6, TACC3, OAZ1, LPAR5, PPP2CB, FOXP2, MECP2, RAB21, RPL37, DGKE, TSPYL2, DNTTIP2, KHDRBS1, RBM14, SLCO2B1, VASH1, SLC29A3, RAPGEF2, MERTK, MYO18A, TMEM176B, ARHGAP22, SYNDIG1, RNF150, RUBCNL, ARHGAP25, SLC49A4, GRK3, KATNBL1, SIPA1L1, DELE1, CACNB4, RPL13A, SLC38A2, MTOR, CPM, AP4B1, RPS14, CHD1L, LPP, SLC66A2, IGSF6, KLHL5, CHN2, CASP1, RPL29, KCNK13, RPL35, GNG2, NACA, PDE4B, TTC7A, RPS15A, RPL37A, RPLP1, TMEM131L, TDRD3, PNRC1, LDLRAD4, CCT5, MLH1, PIK3CD, DPYS, RPL9, ABR, RPS17, SLC12A8, AHCTF1, CHSY1, TASOR, LPAR6, RUNX2, GNAS, CEP63, MIGA1, RNF111, EDEM1, VOPP1, RPLP2, ZNRF2, MT3, UTP23, MLKL, BABAM2, KLHL25, IMMP2L, IL4R, SPECC1L, MCL1, ZNF83, ETFA, RUVBL2, WDFY2, NPAS3, PPP1R18, CCNG2, NUDC, IKBKB, GRB2, TENT2, HLA-DRB5, FEM1C, SEPTIN7, MYO6, CREB3L2, TCP1, SCARB2, SNAP23, SHROOM3, TAF7, ENTPD1, ACTR3C, KCTD12, ARHGEF6, RIPK2, ASB3, CYFIP1, TNRC18, SRP19, OR3A2, MFSD1, MCTP1, ATP1B3, ARMCX5-GPRASP2, HSPH1, ILRUN, OTULINL, AGO4, CMKLR1, PM20D2, SLC22A23, ST6GAL1, MAP7, MAP2, EPSTI1, CCT4, CHST15, FAM149A, ULK2, RPS28, PIK3R5, ARSG, CACYBP, GCNA, PYGL, CCL3, SERPINH1, ETV6, SPPL3, PRKACB, YWHAG, SLC7A8, ITM2B, TLE5, TRAF2, NCKAP5, JAK2, RBAK-RBAKDN, HSPB1, PLA2G15, NKRF, TMEM156, SFMBT2, PRKRIP1, DENND2B, HIVEP3, RPL18A, CEP192, HOMER3, ZBTB16, JMJD1C, AKAP7, MAP2K1, PHC2, HAUS2, EDEM3, GDAP1, MIDEAS, KCNQ3, SOD2, AOAH, PCBP1, TASOR2, UBE2W, NEDD9, DPH6, PTCHD4, DENND11, TUT4, LINC02798, FOXN3, KIF20B, ELAVL4, HSBP1, RPL11, AHSA1, LPAR1, FCGR1A, GNPTAB, PCBP2, RPL27, CABLES1, FGD2, ZFAND5, TRIM13, SUMF1, APBA2, PPP2R5C, ATP6V0C, ST13, MCM9, KMT5B, WDR26, ITGAX, FNDC3B, STAU2, NOP56, CASP5, SKIL, TFCP2, RPL18, NLGN4Y, P2RY12, AP1B1, FMNL2, CAMK2D, NFIC, UBE2B, ARGLU1, MNAT1, SELENOW, CCM2, TBC1D8, AXL, SDK1, HSP90AB1, PIK3R2, CTSC, ITPRID2, RAB14, SHPRH, PTPN18, MAGT1, ANK3, KLHL28, NEMF, ATP6V0B, SLC3A2, S100Z, ATXN7L1, PTAFR, C12orf75, PIK3C2B, RPL30, BNC2, TMEM230, GAB3, USP24, IARS1, ARHGAP12, RTCB, IER5, MILR1, ANKRD13C, RPRD2, MGST3, MBNL2, MAF, DOCK8, EPS15, A2M, YY1, EPC1, RYBP, TBXAS1, MARCHF3, CREG1, PPARD, MYLK3, LYN, MAN1C1, CCDC7, ZBTB1, SNCA, CAMK1D, ECPAS, GLIPR1, CCNH, CDKL3, DIP2A, SEPTIN2, PPP3R1, RPS3, ETNK1, NHLRC2, XPO1, MRTFA, SLC8A1, ACTB, SCFD2, SELENOT, TARS1, ZNF800, KCNMB1, CTDSPL2, PTMA, BTG2, NEK6, RPL27A, NPC1, LRIG1, ABI1, HMOX1, ANKRD44, ZBTB20, CPVL, COX6A1, WDFY4, ZZZ3, KDM7A, BCAS3, YARS1, SIL1, HCK, MMRN1, RPS6KA2, SNX24, DYNLL1, ZNF438, TNFSF13B, IRF8, MAP2K6, MNDA, RPL17, DENND1A, CCDC59, MSN, NCKAP1L, HINT1, ENGASE, RPL41, LY86, MKNK1, DGKD, GCNT2, C9orf72, OPRM1, MAST3, ZC3H11A, ZBTB21, SLC25A12, PICALM, FEZ2, FCHSD2, ATP9B, ZBTB7A, NUDT3, OSBPL3, UPF3A, FMN1, LHFPL2, HAVCR2, NEK3, INTS6L, OSBPL11, RBPJ, DYSF, CCDC81, RPL34, CCT3, IGF1, BRINP2, TRAPPC9, PDE4D, MYOF, CYLD, RHEB, RPS11, HERC1, TBC1D16, AFF4, CUL5, OXR1, SLC9A9, UBE2D2, CD4, RPS27A, LRRC23, ZNF254, HSPA4, PLA2G4A, H2AC6, RPL36, RIN2, HEBP2, DNAJA4, LIPC, PCED1B, MS4A7, SLBP, COPG2, KMT2E, LILRB4, NKTR, OSBPL6, TNFRSF13C, CPED1, MPZL1, EIF4G3, CASP4, PIP4K2A, TCEAL9, APMAP, NLRP3, BACH1, MED1, HMGB1, SQSTM1, RAB27A, PGM5, SLC39A11, GALNT2, ZC3H6, ZNF609, LIMK2, RPS13, GUCY1A1, ARID1A, NKIRAS2, ADGRG6, ZNF652, CGAS, BAZ2A, TMEM65, TUBGCP2, VMP1, FYB1, RNF13, ADRB2, ANKUB1, LMF1, P2RY13, CLSTN1, ZNF106, VASP, ZFHX3, OGA, TPCN1, CHD9, GPATCH2L, TBC1D4, RPS6, PPP2CA, ANKRD36B, AFF3, TRPM2, HAUS3, RECK, JUND, TRIM22, SORL1, INPP4A, HSPA1L, FBXL14, GPHRA, PNLDC1, IRAK2, NOTCH1, MGST2, MRTFB, DGLUCY, AKAP10, SMAP2, GPC5, AGPAT4, BANP, CERT1, MVB12B, ARRB1, KDM2B, ABHD3, DSCAM, CHD6, RANBP3, RASAL2, SLC12A7, ATG7, HNRNPU, SPNS2, ZNF280D, SSH2, INSYN2B, BLNK, TAF15, NSD3, SGMS1, NGRN, VPS13C, AKT3, TRA2B, UBE2D3, PROX1, SOX5, ZMYND8, PTGES3, RSRP1, CLYBL, CARD8, PACSIN2, PLEKHA5, RAPGEF6, ZNF710, SUFU, HBP1, NAV2, UBE2E2, ARL8B, CLIP2, SH2B3, MORC3, SAT1, GIMAP4, ITGA9, EIF5, DTNB, LARP4, UBC, GPN1, BID, KIAA1328, WASF2, ANKFY1, UBE2H, DOCK3, GASK1B, NUFIP2, CYSLTR1, SLC7A5, MAP3K14, HIPK1, IKZF1, NUCB1, PLCB2, ATP8B4, MS4A14, LUC7L2, ACSL4, CACNB2, BICRAL, ARMCX4, AOPEP, CLIC4, ZNG1A, SCAI, DLEU7, LPIN2, ZFAT, FBH1, ABCC4, CLEC9A, MRC1, SLC2A5, TNRC6B, CLK1, CUEDC1, TUBGCP3, GPR34, SPRED1, APPL2, TMEM163, ARHGEF40, GAB2, RANGAP1, RBM26, LARGE1, SLA, HDX, N4BP2L2, HIBCH, RCSD1, POU2F2, CFAP161, SMG7, FKBP5, FBXW8, RPL32, CECR2, PLOD1, LRMDA, SFMBT1, PHLPP1, LRIF1, RGL1, SNX29, EDA, KATNAL2, GALNT10, DUSP10, PTPRM, DNMT3A, NFKB1, SERGEF, NAA50, STX8, AUH, SCLT1, GPCPD1, KLHL24, SPATA6, ZNF292, GSN, CD83, AK9, PRPF40A, HIKESHI, TPT1, BMPR2, NRIP1, DUSP16, SESN3, MRPL18, SMAD3, PSMA1, PHACTR1, PIAS2, UBR2, HSPA1A, FTH1, LSMEM1, MRPS6, EXOC6, USP9Y, RPS23, RPS2, ARSB, UPF2, LCP1, HIVEP2, SUCLG2, WASHC4, RNLS, FRMD4B, MICOS10, C1orf56, GNA15, SPTLC2, RGS12, GLCE, OOEP, TIAM1, PGK1, SP140, LYVE1, SOD1, SEPTIN6, CPEB4, RASA3, ADAP2, MICU3, EML4, CERS6, RPS29, VAPA, LIMS1, PLCL2, SERPINB9, ITGB5, HDAC9, FNIP1, PIK3R1, DENND4C, ATP6V1C1, PPARG, PMEPA1, SHOC1, TRIM26, VSIG4, WIPF1, PKDCC, SYK, ZNF706, PNPLA8, QKI, HEATR5B, MTSS1, DCAF5, BIN2, ITGB3BP, DNAJB4, SELPLG, RPL39, PLAT, NCOR2, PRPF38B, USP53, TBC1D1, KLHL6, FERMT3, ST6GALNAC3, MCF2L2, CCT8, ATP7A, KANSL1L, ADAM32, PPID, MBTPS1, AHNAK, LYPLA1, TBL1XR1, TMX2, ARHGAP17, PKNOX1, CWF19L2, NOP58, EPN2, TACC1, DEDD2, TBC1D14, R3HDM2, STK40, NEK10

Column: pnas.2300052120.sd07.xlsx-Inh-SST-GeneId
Caption: Dataset S07 (XLSX)  Click here for additional data file
Genes (287): AOPEP, KHDRBS1, CAST, ANKRD30BL, BCL11A, MAP2, HERC4, DIPK2A, ADGRL3, RAI1, KIF26B, PRRC2C, DNAJA4, UBC, NKTR, SMAD1, ATP2C1, ADK, GOLGA8B, GPBP1, RYBP, GRID2, SEZ6L, STK32B, SYBU, TET3, PTGER3, DNAJB1, KDM5A, PTPRO, ADAM32, AGFG1, MRTFA, MAN2A1, DNHD1, TMEM221, TYW3, MAPRE2, HSPA4L, FLT3, TENT4B, AMOTL1, CHORDC1, CACNA1D, HUNK, TMEM178A, CDH10, CCNG2, PRKCB, HSPA6, HSPD1, KIAA1328, BEX3, DCAF7, ATP5F1B, ANKRD12, HSPH1, SEMA6D, DIRAS2, GABRB3, CAMK2N2, MIB1, CERS6, TENM4, KCNJ6, ANKRD11, HSPA1B, CACNA1A, OLFM2, PNLDC1, TBPL1, NUDT4, RBFOX3, TNRC6A, HIBCH, SLC38A1, CBFA2T2, ANKRD26, GNAL, NGRN, USPL1, SLC7A5, PLD5, TASOR2, MIA3, HSPB1, UBE2D3, CCDC59, MAP2K4, HSPA9, PGAP1, CACNA1B, BEND4, DIPK1A, POU2F2, THSD7A, ZDHHC14, FXR1, CACYBP, MEF2C, ANKRD36B, WNT2B, JUND, NKRF, RNF185, SNAP23, DOP1A, DNAJA1, ARL17B, CHIC2, DGKI, CCDC81, MAP1B, SPATS2L, TAFA5, SGSM1, GNB1, STIP1, AHNAK, PPP3R1, PHACTR3, SLC5A3, DNAJB6, NOP58, AIG1, CAMK2D, C17orf67, USF3, BID, MAP1A, ZNF706, HSP90AB1, RPS6KA2, HSPA1A, STAU2, HERC3, AHSA1, FAM135B, YWHAG, CERT1, CDH9, SRSF11, PHF20L1, NCOA2, MYO6, TPST2, UBB, CAB39, PHF8, SUGT1, MRPS6, POLR1C, RELCH, SEMA4D, ZNF83, LIMK2, B3GLCT, ABTB2, PLCH1, PTGES3, JAK2, PLCG2, KDM4C, AGAP3, MOB4, RERE, TCP1, IDS, SRP19, CNTN1, DHRS7B, MECP2, APTX, CNTNAP3B, PRNP, NLGN4Y, COPA, SCMH1, GPR75-ASB3, ADCY2, FOS, PNPLA7, FKBP4, PPP2R2C, MIF, CAP2, RALY, MCTP1, PCM1, DOCK10, OSBPL1A, SEPTIN7, TMC4, MSH4, AHCTF1, CACNA1E, SLCO3A1, ATP6V1C1, NEK11, MORC4, HPSE2, HMGB1, DYNC2I1, MOSMO, OPA1, APP, SPARCL1, TAFA2, HNRNPA2B1, ME1, OPCML, PAPOLA, PALM2AKAP2, CWF19L2, SLC4A5, MCUB, HSPA4, ITSN2, SLC44A5, CRYAB, FMR1, CMYA5, CHSY3, HSPA8, ANK3, GALNT8, ZNF536, MYRIP, GIPC2, PLEKHA6, NAA50, MAPK8, UBE2F, ATP6V0C, HNRNPU, GALNT13, MRTFB, TMEM132B, JAM3, SPOPL, PCDH15, SESN3, FRMD4A, DNM3, SH3GL3, TARBP1, FBXL14, FAR2, PRICKLE2, ITPK1, DCAF5, PARP8, HERC2, NALCN, DHDH, KIAA1217, NETO2, SAMTOR, SEPTIN11, GFM2, ANP32A, MARCHF1, RAB3B, LINC02798, HSP90AA1, NKAIN3, TANC2, HOOK1, SCAPER, ABHD3, SLC25A12, RUFY2, PDXDC1, KTN1, MSRB3, DERA, TLE5, SCN3A, MYRFL, HSPE1, VSTM2A, KCNAB1, SNAP25, EXT1, ABCB1, ELOVL5, GFPT2

Column: pnas.2300052120.sd07.xlsx-Astro_II-GeneId
Caption: Dataset S07 (XLSX)  Click here for additional data file
Genes (1474): NUDT4, KCTD7, ARID1A, ARID1B, SRGAP1, OPA1, PLPP1, EGR1, GCLM, GPC6, TRIO, IL17RB, PRRX1, SLC10A1, NKRF, TAPT1, MEAK7, RNF122, DAPK1, AFDN, KIF2A, PTPN13, CRLF3, SMARCC2, PRP4K, YAP1, FGD4, ARID4B, RPS6KA2, CLK3, RBAK-RBAKDN, HERC4, CALD1, EPN2, ACSL3, CIRBP, LDLRAD4, CSNK1A1, HIF3A, NCEH1, KAT2B, CEP112, PRKAG2, COMMD10, TMEM47, CDC16, PLCB1, F3, RSRC1, DGKB, RBFOX1, EFR3A, TUBB2B, ADAMTS17, NFKB1, ASXL1, LUC7L3, CFAP47, CD44, FGD6, TUBA1A, CHST9, BIRC2, INSR, TPR, DNAJA4, SREBF2, RGL1, SNRNP70, BRINP1, TBC1D5, PABPN1, NCOR1, CTSH, ZNF710, NWD1, MEIS2, GRIA1, SORBS1, GPM6B, RASL12, ACO1, SLC7A2, SLC39A14, MTCH2, AKAP13, HSPA9, EVL, PTPRZ1, SLTM, TMOD2, SLC20A2, JAKMIP1, NALCN, PM20D2, ACYP2, ALDH1A1, TLN2, IDH2, CDHR3, FEM1C, SEPTIN11, GSAP, RHBDL3, PRNP, G3BP1, EZH2, DOP1A, CCNL2, CIRSR, ANKRD37, SF3B1, PCBP1, SHPRH, RBM26, ESRRG, CAP2, SLC7A5, RHPN2, LHFPL6, PDE7B, SRRM1, GRAMD1C, UGGT2, TRAPPC12, DPP7, DPH6, PWWP3A, ATP2C1, DSEL, PPP2R2B, WDR7, SETD5, RIN2, PGAP1, CNN3, B3GLCT, VPS13D, RGS9, TAF4B, DYNC1H1, LRRTM2, ARL8B, FCHSD2, ZZZ3, LRP1B, HDAC8, STAG1, IFRD1, NAV1, ACER3, TOGARAM2, SDCBP, EIF1, G0S2, TENT4B, SLC25A31, TSPYL2, KNOP1, PIAS1, RB1CC1, CUEDC1, PUM1, HSPA1A, SLC1A3, SIPA1L2, SMIM8, OXR1, IDH1, STK17A, KDM5A, ANO5, MAK, SCAPER, PNRC1, USP6NL, FOXO3, HSPH1, RYBP, AP5M1, SMARCC1, AGL, MBOAT7, DTNB, CASKIN1, MRPS6, THSD7A, ARHGAP31, ETFA, CAPZA1, RASSF8, SPOCK1, UBE2W, PTPA, ADAMTS9, KANSL1, GRAMD2B, ARRDC3, RANGAP1, CLU, PIK3R3, CALU, CDH20, NINL, ATP13A3, KAT6B, NEO1, EGF, PPP3R1, CRIM1, FGF14, ST6GALNAC6, PLVAP, FERMT2, LRBA, FRMD5, CCT2, EXOC4, HIVEP2, RNF19A, PPP1R3C, PDE10A, DGLUCY, SESN3, TPST1, MOB4, CEP170, SNAP23, MMP16, ZFP36L1, HSD17B12, XPA, HSP90AB1, FAM193A, ARHGAP24, TYW1, CCPG1, TIPARP, CCDC121, P4HA2, ATP9B, PDE7A, ELOVL6, PDLIM5, BRINP3, MAP2, NAA16, ARRB1, NCAM1, ENTPD1, EEF1A1, PLOD2, SLC25A17, SERPINH1, SPSB1, SEZ6L, PRKD1, CLEC16A, NTM, IPO7, DIPK1A, GPSM2, PDE4D, STPG4, RNF115, NALF1, VAT1L, IMMP2L, TSC22D2, VWA8, ADAMTS19, ADAM32, ZC3H11A, ZFAND6, EMX2, SPON1, SHOC1, TNRC6B, HSPA8, SLC25A12, FGFR2, TDRD3, ANKIB1, NRP1, UBC, CCDC14, RHOQ, CELF1, CHCHD3, AHSA1, AUTS2, RASSF4, PDGFRB, CPLANE1, CCDC81, NR4A2, APTX, SFXN5, JUND, SNTA1, MORF4L2, TRIB1, APP, SCMH1, JUNB, TASOR2, ROCK1, SMIM20, LONP2, FOXN3, CACNB2, DCLK2, SAP30BP, CEBPD, CDH10, RBM28, UBE2D3, JARID2, APPL2, EPS8, IL6ST, ARMC9, SPTSSA, PPP1R15A, USF3, TCF7L2, LIN52, MAGI2, GPATCH8, FOSL2, GPI, POU2F1, ARMH4, PDE9A, UPF3A, ACACB, MAP2K3, RNF111, CRYAB, SEPTIN9, CLDN10, ZNF75A, ELL2, TEX14, GPBP1, ACTG1, GYS1, BMP2K, SGK3, SCGB2B2, STX8, RPS27, ATXN10, SLC25A43, MTM1, UNC79, DAB2IP, CAMK2D, WNK2, FBXO30, STXBP5, MEF2C, MID1, ARB2A, BICC1, FAM168A, SPRED2, CEMIP2, GNG12, ADAM9, ZNF91, EMP1, LUC7L, TPT1, TBL1X, CHD6, TYW3, ZNF721, PABPC1, PROX1, HOPX, AKT3, NLGN4Y, ZFAND2A, DGKD, FOSB, ATP8A1, BAIAP2, EFNB2, PCNX1, RUVBL2, PDXK, RBPMS, FKBP4, RNF13, POU2F2, LAMC1, VPS45, BCKDHB, PRPF40B, ST3GAL1, STRIP1, BCR, TSHZ1, BMPR1B, DNAAF9, MKRN3, JAKMIP2, B4GALT5, ZNF532, KCNIP1, EIF5, ZNF331, EIF2AK3, RALGPS1, CENPV, ACACA, TUT4, GNAL, SLC35D4, SH3BGR, SLC8B1, CERS4, FRMPD2, BCAR3, TJP1, UFSP2, MAPK8, ATP5F1B, PTPN9, STAT3, PER3, ARSJ, CLK1, DLG1, MPHOSPH9, PIBF1, DDR2, MKNK2, USP24, TXNIP, ANAPC16, MYO10, NIPSNAP2, CEP290, GOLM2, OPHN1, RNMT, TARS1, MRPL18, FSTL5, CNNM2, CHD9, TSPAN5, PHF10, ACTB, MPHOSPH8, SUGT1, RPS9, ZMYM4, CTNNB1, TCHP, TFDP2, DYNC2I1, DECR1, APC2, SMAD1, ZHX3, FAS, NBEAL1, SOD2, MTSS2, ZRANB3, GFPT2, CEP164, PRR14L, TULP2, RBMX, TIMM23B, HNRNPC, ZNF609, TEX2, ZNF24, SLC5A3, FAT1, DLG2, RTN4, SGMS2, FBXO11, OAF, SRPK2, CC2D2A, HMGN3, P2RY14, CCDC57, UBE2H, FNIP1, HIKESHI, DAAM2, HFM1, CTIF, PGK1, CPT1A, NFIA, MED13L, FAM171B, UVRAG, LRP2BP, ZNF423, PCDH10, MOK, RERG, MAPK4, RGS2, RUFY2, HSPA5, AKAP6, BIRC3, FBXO32, SGCD, KIAA0319, CUX1, WDR59, DOCK4, CRPPA, TNS3, METRN, MAN2A1, FANK1, DARS1, QKI, USPL1, SEMA4B, SLC3A2, AUH, ATF3, KIAA0319L, ITGAV, ACTN2, CACYBP, CERT1, FKBP5, NDRG2, CTDSPL, NRG2, ZFHX2, RAPGEF3, WHRN, NKTR, ANKS1A, HMGB1, ERCC1, ZBTB38, SORCS2, ITGB8, CPQ, PARN, SDK2, HDX, CHD1, ITPR1, HLTF, ITGA7, RIPK2, SOBP, LATS2, INVS, SUCLG2, ABHD3, CSTPP1, LGI4, PEG10, SLC24A3, BRIP1, EEPD1, CDK2AP1, CABLES1, IER5, MRTFB, CCDC138, SMC5, ZNF248, FOS, TRPC4AP, HIP1R, CRADD, TCEAL9, ZNF10, MAIP1, ZNF701, TAF15, NPL, PLCG2, BCAS3, AKAP10, PNN, EEF1G, AKAP8L, SLC25A29, SQSTM1, NKAIN4, PRKN, GON4L, FAM171A1, ZNF326, TMEM123, ACSBG1, DENND4C, GATM, PPIP5K2, CREM, TRIP11, SENP7, FGGY, GLIS3, PLA2G4C, ADAMTS10, ABI1, BACE2, FXR1, ABCD2, BCL2, CALN1, NFIB, PCM1, EIF1AX, ZNF827, TBCK, CCDC13, CAST, ACTRT3, HS3ST5, GADD45B, SMURF2, PIP5K1A, CDH4, FAF1, VPS53, LARS1, SEMA4A, TBC1D23, PHYHD1, RNF130, SLC33A1, TMEM108, EFTUD2, TMEM132C, LRRFIP2, NUP210L, PPP1R12B, LRRC23, ANKRD36C, ERBIN, LCNL1, DISP3, NASP, HPSE2, SYNE1, SNX3, DYM, DPP6, PPFIA1, SKIC3, ACSS3, SLC25A48, MYO15B, MACROD2, ROBO1, DDX46, MBNL2, FUS, ITSN2, UBE4B, MAP4K3, CCT4, CAMK4, ARHGEF10, KANK1, SIPA1L1, HERC1, SMG6, ADAMTS1, IFT88, YWHAQ, RAB21, MTA3, CD83, SDCCAG8, RORA, SETX, GEM, UQCRC2, SCP2, HELB, CACNA2D3, ARMCX5-GPRASP2, HNRNPU, ZMAT1, ZNF277, GPHRB, PPP3CA, TP53BP1, MAPT, PRRC2C, RERE, RANBP2, TAFA5, CDK8, PDZRN3, RABGAP1L, ADAM17, TMC4, HOMER1, CEP350, DYNC2H1, BCL6, SCARB2, PPP2CA, GPHN, NKIRAS2, TECR, GOLGA8A, DERA, KIF16B, AKAP9, CCND2, MAP2K5, USP40, RBM6, TSPYL4, LRRC3B, R3HDM1, MAML3, YARS1, LRRC49, NSD3, ZNF516, SETD2, SLC27A1, NR4A3, GAREM1, IARS1, TMEM232, TUBGCP2, FADS2, PPP1R9A, ZKSCAN1, MAP7D2, ATXN2, FRMD4A, SESN2, CMYA5, MCL1, GIPC2, ANKRD17, RPAP2, GJC1, SEMA3A, PHC2, PAPOLA, FHOD3, SLC39A11, CDH11, HERC3, CCNH, CLIC4, STK40, ITGB3BP, CREB5, ERCC6L2, PRKRIP1, ASH1L, CFAP96, DNAJA1, KATNBL1, SEPTIN7, PSD2, SMARCA2, FBXL17, CLYBL, ZBTB11, GDPD1, SLC6A11, CD59, PRDM2, RNF169, KDM6B, HDAC4, PDSS2, ZNF251, KLF12, POU6F2, COPA, IRS1, SEC63, PHACTR3, SYNM, SAMD4A, PRICKLE2, ZNF346, MERTK, HGF, SLC4A1AP, ABCA8, ADD1, RNF213, RYK, NRIP1, CHDH, ID2, ENO1, TLCD4, GNAO1, KIDINS220, WSB1, TENT2, PPP2R5C, SPECC1, IRAK1BP1, ADCY2, UTRN, FTL, PSAP, CCAR1, TMPRSS9, CSRNP1, UBB, RAPGEF2, OAT, NAMPT, ANKRD26, RYR3, SPMAP2L, ERRFI1, FERMT3, GPN1, UBR1, SLC44A3, RNF38, LGI1, STK33, RNF180, CSNK1E, CACHD1, ZNF254, RBKS, AHCYL1, AIG1, NUDC, GOLGB1, SNED1, HUNK, PLD5, TPCN1, SOX6, FREM2, PLCG1, CEP85L, JUN, C2orf69, MAP3K5, SERPINE2, HSPA1L, AP1G1, BID, PIP4K2A, MED12L, PEA15, COL21A1, RPRD2, GRIK4, SALL3, GNAS, TP53BP2, ALKBH5, WWOX, DENND1A, NSD1, SCN11A, CTNNA2, NHSL1, CCSER2, NPAS3, PHF3, ECHDC2, ZNF98, PDE8B, GRID1, APBA1, SLC6A1, RAC1, DGKG, SFXN1, SGIP1, ADGRL3, MTCH1, CRYL1, CWF19L2, PTK2, VPS35L, PCDH17, EIF4E, TNC, STXBP6, DCUN1D4, KPNA5, LIFR, RGS6, RFX7, STIP1, PLEKHG1, WDR73, HSPA4, EPHB1, DMTF1, ANKDD1A, GPHRA, RFX3, BPTF, CRY1, APBA2, HIPK1, SLC7A11, CYLD, SEM1, ADCY8, FGF2, PRRT2, MICALL2, AP3D1, CEP192, MT3, IRF2BP2, MOB1B, MFGE8, RYR1, BANP, PPARA, WASF3, DNAJB1, P4HA1, SPATA6, CRB1, ICE1, SLC9A9, PRKAR2B, SOX9, KCND2, YTHDC1, ANKRD36B, SH3RF1, TMEM260, DNAJB4, SCFD2, PLXNB1, DSE, XPO1, MARCHF1, COP1, SUMF1, SUFU, KANSL1L, FAM107A, DCHS2, AKAP7, NOCT, ST13, FER, PPP2R2C, ZNF280D, ARGLU1, ADA2, BICRAL, AMOTL2, NAALADL2, MANBA, KIAA1328, EZR, ZHX2, NFKBIA, DGKZ, OSBPL11, MINK1, DNAJC7, KLHL25, BTBD9, FOXP1, HSPE1, JMJD6, SEPSECS, HSPA4L, FARS2, LYPD6, NR3C2, ANKFN1, MAGI1, OVCH1, ARHGAP5, SPRY2, MARCHF5, GFAP, STON2, RHOJ, CALM2, AP1AR, HSPA6, BAZ2A, TRIM69, RFTN2, PTPN22, NEK11, MAFF, DPP8, ZFP36, LYN, TMEM165, ENAH, SLF2, PDE3A, FGF1, PRDM16, PI4KA, ACADVL, CCT5, ATP6V1C1, PTPN4, RAD9A, WIF1, GJA1, IRAG1, NFIC, HEATR5A, GNA14, GPC5, NT5C2, RGS7, SUSD4, GABRB1, RIMS2, NAV2, ZNF780B, LARP1, OGA, MAP4K4, NOP58, ARMH1, TENT5A, LONRF3, NCKAP5, IRF1, CEP162, FMR1, GOLGA8B, REV1, SCAF4, PBX1, PEAK1, RASSF10, FTO, PSME4, PHYKPL, CPEB4, WDR20, SLC4A4, PDE5A, LIMS1, APOE, RAD52, C2orf72, U2SURP, FBXL14, HS3ST3A1, ERI3, SYT17, HERC2, PDE3B, PPP6R2, CDKAL1, PAAF1, PHF21B, UBE2D2, HSD17B7, MGA, NUCB1, OLFM2, SEL1L3, CBFA2T2, ZEB1, BLTP1, XRN1, TCIM, NCOA1, CCN1, GRIA2, DMD, KCNIP4, PEX2, TACC3, ACSBG2, DNTTIP2, ZER1, MAP4K5, WAC, LSMEM1, TRAF2, SPTBN4, GRAMD1B, DMXL2, VTI1A, MTOR, PNLDC1, KIAA1671, DRC11, TSC1, HTT, DPF3, MAGI3, EXOSC10, MPPED2, NCOR2, ELN, HSPA1B, USP3, ARNT2, RELCH, TENM3, TMEM164, SHF, UAP1, NUFIP2, MDN1, C17orf67, SON, PMVK, MARCHF6, ANTXR1, DLGAP1, RNF10, EFR3B, NUDT9, PPP4R2, FNDC3A, FZD3, BRWD1, ERCC8, CEBPB, NEB, NFYC, CTNNAL1, PAQR3, AOPEP, COBL, GMPR, LARGE1, WDPCP, HDLBP, GPR173, HNRNPDL, CCDC191, SAMTOR, PPP2CB, MALRD1, SOD1, DENND2A, ASCC1, NFAT5, NR4A1, NUDCD3, DEDD2, CAMK2G, DNM3, EPAS1, NFIL3, DNER, PAN3, CCDC171, ARL5A, ARFGEF1, PCSK6, KMT2A, SRRM2, GLI3, MRTFA, EXOC1, DOCK1, ARID5B, KITLG, ITFG1, ADHFE1, TRIM26, KLRD1, DNMT3A, DCAKD, PREX2, HSPB1, ALCAM, CACNA1A, PCDH9, FTH1, S100A1, TECPR2, PI4K2B, NBPF19, WDR70, BOD1L1, AP3B1, DIP2B, ZEB2, CCDC59, FBXL7, GARNL3, APC, TTC17, TUBA4A, LRP6, LDLRAD3, AHCTF1, CERS6, FOSL1, ANXA5, ACAP2, RAB11FIP3, TMTC1, ATP9A, ETV6, NUP214, PCSK5, BCL2L15, ANKLE2, RNF43, NAA35, PPP1R15B, WRN, NR2F1, TESK2, VAPA, CHLSN, PAMR1, VIM, CAT, MYH9, RANBP3L, ACOT11, CPEB2, MIB1, CCT3, EPS15, WDFY3, ZSWIM5, RNPC3, ALDH1L1, OAZ1, WDR49, MSX1, GLS, HNRNPA2B1, SLC15A2, CPED1, SEC14L1, ETNK1, ZRANB2, GPM6A, CLASP2, FNDC3B, TTC28, ZNF83, OTUD7A, PRXL2A, NFKB2, TCP1, MBD5, LDLR, CHD8, GCNA, ERC1, PNPLA7, DDX17, HIPK2, BBS2, HNMT, CDKL1, SCUBE2, MCPH1, IQCB1, ZNF800, SLC39A6, TANC2, BMPER, NFX1, CYP46A1, ANKRD36, DHRSX, PRPF38A, TET1, WWC1, RBFOX2, DNAJC1, DCAF5, BAG3, ATP2B2, AHI1, PTN, MMD2, LARP4, GRIN2C, ENTREP1, SIK2, GSTM2, PLOD1, ACSS1, TRPM3, GBE1, TBC1D1, KCNMA1, ICA1L, TRAPPC9, TAFA1, CCDC6, TBC1D22A, KIAA1755, TMEM135, ATG10, YWHAG, RGMA, DDAH1, ZSCAN5A, SBF2, NKAIN3, WNT5B, FOXG1, CCT6A, GRM3, PADI2, ITPKB, CSGALNACT1, ATRX, KNDC1, UBAC2, ERGIC1, CXCL2, ALDOC, GABRG1, ZNF292, ENOX1, SLC1A2, MICU2, NTRK3, ARHGEF4, SHB, FNBP1, SPOP, ABTB2, SDC2, COL18A1, PAPLN, RPL37A, AP4B1, FYN, CST3, DNAJB6, HRH1, TRAF3, FNBP4, LAMB4, FAXDC2, ABLIM1, ANO6, CHORDC1, MLLT10, HBP1, PTGES3, CSF1, PALLD, RALGAPA1, MARCHF7, DHDH, SPART, LRRN3, LUZP1, NAA50, EGLN3, SCAF8, RGN, SLC38A2, FARP1, CHL1, SMS, ALDH7A1, SOX4, STOX1, SRGAP3, CHKA, GPT2, ELOVL5, RSRP1, HSP90AA1, ETV1, NPRL3, PCNX2, YLPM1, SPIN1, RPS6KC1, OSBPL3, GLI2, SRSF11, CLIP1, USP54, KTN1, CHN1, NRXN1, PARP6, LIMCH1, AGO4, DUSP16, FAT3, TEAD1, ECE1, BDP1, CGAS, CTXND1, MFHAS1, PIK3C2A, AGAP1, IQCK, DMGDH, MVB12B, HIBCH, USP38, MEST, ZFYVE16, C2CD5, CEMIP, SNX29, SPTBN1, MYO9A, UNC5D, SARAF, VPS13C, SIX4, CARMIL1, CHFR, MCU, RUFY1, CAPZB, PAQR8, EIF2B3, POLG2, ASAP1, MPRIP, B3GALT5, EMID1, EHMT1, LRRC4C, SELENOW, FGFR1, HSPD1, BABAM2, UBXN2A, TLK2, RBM33, OSBPL1A, SPPL2B, DNAJB2, CAMK2B, SPTAN1, PTPRM, TMEM132B, CHADL, GPR75-ASB3, GNPTAB, ALG14, ADGRA3, HSPB8, ERBB4
